Paper: PMC2999557
Source: Rummagene, which extracts columns of genes from supplementary tables. Genes are given as human symbols even where the study used another organism, and not in the table's order.

Column: pone.0015082.s014.xls-ZNF274_GeneInfo_M13_M11_M1-Gene_Symbol
Caption: Supplementary **Table S4**  ZNF274 motif distribution.(XLS)  Click here for additional data file
Genes (213): PHLPP1 PRY PCDHA1 ZNF184 ZNF624 ZNF793 ZNF354C ZNF823 IGF1R ZNF14 ZNF268 ZNF81 ZNF239 ZFP82 ZNF426 ZNF436 ZNF680 TPTE ITSN1 NAT1 GC SCCPDH ZNF287 ZNF141 MRPS17 GPR39 ZNF441 ZNF140 NEK4 ZNF117 ZFP14 ZNF483 ZNF558 ZNF529 SOX5 SLC6A8 ZNF674 ZNF559 IMMP2L ZNF610 CREBL2 ZNF329 ZNF30 SOX6 ZNF721 ZNF2 RPSA ZNF254 ZNF577 ZNF595 ZNF41 ZNF782 ZFP3 TMPRSS4 OOSP2 RBFOX2 ZNF613 ZNF570 ZNF557 ZNF195 ZNF485 LSM14B ZNF695 ZNF732 TRIM41 ZNF471 TRIO ZNF84 CELF2 ZNF10 ZNF479 ZNF665 ZNF510 ZNF669 ZNF554 GSS ZNF157 ZNF146 MAP4K5 ZNF416 ZNF569 RSPRY1 GORASP2 RPS6KC1 ZNF501 KRABD5 USP29 CTDP1 ZNF454 CHST9 ZNF566 ZNF547 ZNF253 ZNF182 ZNF578 ZFP37 KIAA1614 ZNF667 FAM178B ZNF836 ZNF274 ZNF383 ZNF180 ZNF283 ZNF83 ZNF263 ZNF273 ZNF12 MTM1 ZNF93 FNDC3A ZNF177 GRM4 ZNF572 ZNF546 ZFP1 ZNF267 ZNF461 NAA11 ZNF300 ZNF354B ZNF728 ZNF780B ZNF808 MYO16 ZNF599 ZNF846 ZNF649 ZNF331 ZNF43 GNPAT ZNF737 ACRBP ZNF502 ZNF23 ZNF7 ZNF605 UXS1 WNT7A STT3B ZNF699 ZNF615 RAB3GAP2 ZNF678 ZNF251 ZNF878 MAPK9 GLRX3 ZNF420 THNSL2 ZNF709 ZNF391 SHH AHSP ZNF677 OR1L4 ZNF841 ZNF345 ANKIB1 CDK6 ZNF606 ZNF26 ZNF544 ZNF493 ZNF136 ZNF175 ZNF248 GTPBP10 SPATA31H1 SNRPN ZNF260 ZNF404 ZFP69 SPRY3 ARHGAP30 ZNF560 ZNF616 ZNF99 ZNF397 ZNF583 IL1R1 ZNF208 ZNF124 NR2E3 ZNF573 ZNF514 ZNF107 HDAC9 ZNF90 ZNF333 SEMA4B ZNF79 DEFB115 MICB ZNF679 ZNF354A ZFP69B ELMO1 ZNF44 ZNF98 ZSCAN18 ZNF670 ZNF57 PCDHB15 ZFP2 ZNF630 ZKSCAN7 ZNF442 ZNF567 ZNF717 ZNF470 CNTN5 ZNF596

Column: pone.0015082.s016.xls-target_genes-top10_H3K9me3_SETDB1_overlap
Caption: Supplementary **Table S6**  A list of the target genes for the top 10% of the H3K9me3 peaks either containing SETDB1 peaks or not having a SETDB1 peak. Also shown is the GO ontology analysis for biological process for those target genes.(XLS)  Click here for additional data file
Genes (263): DBNDD2 TMEM44 MYT1 ZSCAN30 COL18A1 WDR86 ZNF557 LBP LPGAT1 SAYSD1 MRPS33 ZNF394 ADAMTS14 TMEM89 MBOAT2 PPCDC ZNF558 MCAM PLAT MTRES1 ZNF433 SDR9C7 CYREN ZNF776 ABHD2 BAX NDUFA10 BCL7A HBS1L PPARD CNOT8 NLN ENG ZNF709 DSTYK GPRIN1 ZNF7 KLHDC4 SRSF4 TAF4 ZNF333 SUMO3 UCK1 ZNF77 LRRC20 ZNF300 AGPAT3 OPA1 AAMDC PRKAR1B FBXO47 THEM4 ZNF614 ZNF595 SDE2 TBL1XR1 LIME1 CBR1 EN1 GPR22 NFX1 PRSS21 ZNF35 KIAA1143 KATNBL1 SDHAF3 DOK2 ZNF792 GSDMC DLG5 ZSCAN32 ROPN1L PHACTR2 ATXN2L CD2 MRPS12 CHFR ZNF12 GDNF ZNF623 NUP210 DTL CIROZ EPM2AIP1 FAAH CHD2 ZNF707 KIAA0319L IL1R1 CCR4 RESF1 TTC22 SMYD3 PARP12 NFATC1 ZFP69 TXNDC2 CNKSR3 MIER2 CHRNA4 ZNF16 CIBAR2 POLR1A ZGPAT SEC14L1 ZNF763 ABCC1 LRRC8D WNT7A CELF5 NOS3 PAK2 ZNF710 IQGAP1 IRF8 CUX1 MYO15A AQP9 PLA2G12B GALNT2 SMAD6 ZNF274 PHETA1 CMPK2 ASS1 TSPAN10 BMP7 TACC3 PTBP3 ZNF480 P2RY1 ZBED8L APPBP2 DEK PDE6B UPF1 GALNT9 ADCY3 EXPH5 CPD POGZ SYF2 ZNF331 WDR59 PRKCZ UBE3D ZNF695 TWSG1 CEACAM7 ZNF555 MTHFD2L ZNF32 SCGB1C1 DLK2 XYLB OLA1 ZNF174 ZNF134 PGBD5 FAM221A RNF217 MAP3K4 ZNF121 ACVR2B CDH23 ZNF556 FBXO17 ATMIN LINGO3 RPAP3 STOX1 NDUFAF2 KCNQ4 GSE1 ZNF442 NT5C3A ZNF613 DEGS2 MICU1 CHD5 ZNF239 WDR18 RAB40B IL6 MEST OBSCN ZNF583 TMEM243 QTMAN TMT1A ARF1 DESI2 COMMD5 MCM3AP SYNJ2 FSD1L PIK3CB SYTL3 TSNARE1 B3GNT2 MAPK8 GLI2 AFG2A GORASP2 FAM171A1 DKKL1 ZNF750 RPL41 ZNF3 LCN15 TXNL4B DDR1 ZFP69B ORC5 NCOA1 SCLY CRYGN ZSCAN31 TCF25 MOCS1 ZNF669 TUBB6 GPR137B CLSTN1 SLC25A23 FN3K ZNF436 USP48 ETFA ZSWIM5 ALDH1A2 ZNF84 EDN2 AGPAT4 STAM2 LYPLA1 FAM184A MSH6 ATF7IP2 DPF1 EHMT1 CCL24 NRF1 PHTF2 BTBD1 ZNF260 TUT4 AP1M1 REEP3 MS4A6A C6orf62 MILR1 ZNF791 GALNT17 C1orf159 CBFA2T3 CNR2 ZNF69 IYD INTU NOTCH3 RMI2 ZNF501

Column: pone.0015082.s016.xls-target_genes-top10_H3K9me3_noSETDB1
Genes (837): SPATC1L SUPT3H ZFR ITPR2 MAN1B1 ATRNL1 MAD1L1 PLOD1 ZDHHC8 ZNF264 CHLSN MN1 TANC1 NXPH2 AURKC BMS1 LPAR1 NPAT KCNJ15 CDH4 DHTKD1 MTFMT EXOC2 CD55 UHRF2 ANKRD45 MRPS30 CYTH4 P2RX2 CNTN4 H2BC11 CPT2 GIPC3 PMF1 H2AC16 CERS4 CATSPERE MATN1 ARMC12 SEMA3D DAGLB PSMD14 SLC26A4 ELMOD3 MTRR ANKHD1-EIF4EBP3 NLRP7 SLC6A19 GNA15 GPR37 PPIL2 ARHGAP12 ACTRT3 CTNNA3 CALN1 SLC7A10 ZSCAN2 ZNF804B CREB3L2 CHCHD4 NUF2 TMEM130 ACTN4 SNX16 MKNK2 GALC TTYH1 LMBRD2 RNF126 ZMYND12 NOL4 LHX1 EDN3 PPFIA2 SUN1 KRT25 ABCA6 TMED1 UNC5B PBX1 PEG10 RRM2 TNFSF12-TNFSF13 CARTPT DSCAM BIN3 MCCC2 TRIM71 RHBDL2 LRRC4C PLCB1 FAT3 BCR SMARCC1 FBXO21 BICRA NRIP3 TSPAN15 EPHA8 TPPP TP53 CYP26C1 EIF3H CDH8 COMP ARID3A ABR MACROD1 KLHL20 HID1 NUDT19 WFDC1 CCNP GRIFIN RND3 CFAP74 ARHGEF18 ZNF195 BTNL9 CEACAM16 MAL2 CCDC172 DRGX SLC38A8 ATP11A FAM187B MAGI3 MUC2 CC2D1A PRSS38 EEF1A2 TBC1D14 GRK4 C3 RAB36 WDR64 CSMD1 ZNF550 UBE2C TTC39A TMEM86B RSPH14 EYS DIO3 TRPM2 FOLR3 RYR1 MITF BCAT1 RIPPLY3 PARP1 PCED1B CLDN22 GPC6 TANGO2 KCNV1 C6orf141 CLMB SDR42E1 DPP6 CTNNBIP1 OPRL1 NNAT TPCN1 HSPA13 NRCAM TRIM15 ANO8 TLK2 PIAS1 B4GALT6 ADAMTSL5 SRRM2 GET3 RGS4 CDC27 SRPK1 CA10 ZNF124 OR1C1 CDH12 CBL LRFN2 ZNF197 ZBTB16 COLEC11 ERG SNX20 RBP7 ESS2 CAMK1D GRAMD1A TSNAX CNTN6 DLG2 GRIK1 CYYR1 SPEF2 RTN4R PPP1R9A KCNT1 SLC13A1 CPNE7 ADRA2C LHFPL6 AQP4 NEK2 SLC16A9 FOXN1 TPTE NCOA3 SYMPK NUP214 MMD2 KRIT1 FIBCD1 ZNF549 HSPG2 TAS2R40 PCP4L1 SV2C UNC45B CLTCL1 PTPDC1 HDGFL1 RFC3 NET1 C2CD5 CDH18 GDF1 ANKRD12 TSPEAR DUSP19 SLC36A1 HBE1 FBXL18 RREB1 TNKS TAS2R16 PKP3 ZZZ3 UBE3D KCNH8 SP5 COL6A2 ZBP1 PAPSS1 EEF2K YDJC C6 MAN2B2 CPA5 HIRA ADCY7 TNNI3K OR4N5 BCL2L11 MAST1 ANKRD11 RSU1 TBR1 CDHR2 NHSL1 HGH1 RNF217 DMAC2 IFITM3 JRKL EIF4G3 KDM7A C21orf91 IRX4 TMCO5A GMPR IRS4 NR4A2 RYR2 YJU2 CISD2 TERB2 FBXO10 RGS18 BAIAP3 ZNF804A SMN1 FZD2 PTBP1 GRM8 SPNS3 H3C7 MUC5AC PIK3R1 LSP1 GATAD2A ANKH HSF2BP CD300LB MCUR1 SCYL3 LZTR1 SEC14L5 ULBP1 AIF1L LAMC3 FLYWCH2 OR4K2 LRBA CRISPLD2 FAM227B ZDHHC7 SLC41A3 STXBP5 MATK CPT1A FAM120B PRKCA CAMK2B EXOC4 RBAK LYPD5 MSANTD3 KIF13A CCR6 MEGF8 LRRN1 CRYZ KIF2B SDF2L1 MDGA1 ENOX1 DOCK6 SPRY1 SGMS1 FAM117B CHODL CDH2 ADGRB1 RALYL MMP7 PTPRN2 PBRM1 NELL2 NRG3 SLC22A1 IPO7 ELOVL3 ZFAND6 LRRK2 CLIP2 SLC38A4 AKR1B1 SLC44A5 PDE9A IL18R1 WDR27 DHX35 EIF2AK4 ARHGEF7 PLA2G4E MISP TEC ERGIC2 C6orf118 GPD2 ATXN7L1 H4C6 VSTM1 GNAZ FAM178B PI4KA ZNF324B DGKH B3GALT1 FA2H CABLES1 TULP1 ZBTB43 PITX2 ZC3H12D MTIF3 THAP7 N4BP1 CDH22 KIAA1671 YPEL1 CEP89 PRR18 EIF5A2 NIBAN2 CEP44 MAB21L2 ATP5MC3 SUFU SLC25A24 ZNF638 LPIN1 KCNH1 RGS21 FOXJ3 PSKH2 NUFIP1 PRR4 ACTBL2 REDIC1 AKT1 ANKRD7 LY6K SETD2 GRID1 NEDD4L S100B SPIRE2 RGS12 KRTAP8-1 TAF1B DGCR6L DNAI2 PIAS4 TMEM131 SELENBP1 SYT2 AHR UACA DMRTB1 GSK3B TM9SF2 SEC16B OTX1 SIM2 FERD3L TMEM65 MBNL1 PRXL2A RBSN TBX1 CDC73 ZNF721 OR4C45 ZNF587 ZNF689 SP3 FMN2 PRKG1 CHST9 DDRGK1 CX3CR1 CNGB1 STXBP3 OCLN AP3M2 NTSR2 SLC22A11 GHITM KIAA1328 ERCC8 ZP4 ACTL8 EXOSC2 ZIM2 RNF130 CSNK1G3 RNF169 CSNK1D B3GALT2 PRODH2 PHF2 SLC7A5 KLF15 POTEA GPC3 MLLT10 USP49 TTC3 MORN1 RFLNA DOK1 GRM3 CPLANE1 RNF187 PRSS16 DNAJB9 TFAP2A FHIP2A CELF3 OTOL1 RUNDC3B CUX2 PSMD11 GNB1L GPC1 GP1BB FIGN ZNF136 GALNT5 POGK HMCN1 ASIC2 DUXA ABL1 VTI1A KIRREL3 GSTK1 RASGEF1A DMXL2 AKAP11 CCDC18 GCK NUDT14 HPN H3C11 S100A4 ZNF263 AIG1 TAF4B XKR5 ZNF521 ADAM18 SORCS2 RPP30 TOP3B DGLUCY COG5 IGH KCND2 MED15 ARMC6 SLC39A10 ATP2A3 ARPC1A PPP1R3A KIAA1755 ZNF766 ADRA2B ZNF554 PRRX2 NUP35 AGPAT1 UNC13A ZNF678 HDIP1 EVC2 FBN1 UBA6 ZNF74 ALG10B PABPC4L LOX KLHL22 ZNF250 SRBD1 ZEB1 GCNT7 SLC25A4 SLC16A7 PID1 PTPN23 PDC C12orf42 MANEA DLGAP3 XIRP2 TRAPPC9 PHAX CDR2 PARN YBEY FAM174A TCAIM ZIC3 NOM1 PPP4R3B ARVCF ZNF253 THAP12 DHRS9 RAPGEF1 TMEM9 FRG2C H2BC14 CRKL ZAR1 GRHPR ZKSCAN5 RBMS3 ATP9B TSPAN17 ACAP2 LMTK1 PRKACA POLD3 STK4 DNAJA2 CNTNAP2 PLXDC2 ZNF787 SCARF2 NALF1 PPDPF AMOTL1 SPRY2 USP47 TLR5 LBR H3C1 ARHGEF10 ZNF107 TRMT10B ZNF670 OSR2 KCNK2 FAM43A BSG TBC1D5 CAMTA1 SPATS1 OR2A14 AGBL4 CDKN2AIP CPSF1 MUC3A FOXP2 SLC38A1 UBE2E2 TIE1 COX6A1 SH3PXD2B CR1 UBR4 PREX1 CCDC63 GRM7 ROCK1 PCMTD2 SLC35A3 NR5A2 LYN USP44 SLC25A1 SPNS1 CCDC174 NDUFAF2 TNFSF18 USP34 RNF220 THAP4 ZFP14 MROH9 FBN3 CDKN1C RHAG SLC22A3 SKI PLEKHF1 PPP3CB BCL2L13 CD14 OPN3 DHX32 ZNF467 THBS2 GRM4 MEGF6 CHRM3 LAMB1 ESYT2 FSIP2 MICAL2 ZNF320 KCNQ1 UBR3 PLD5 IRF4 UNCX KLHL23 EVX2 NPTX1 ZFYVE16 ARL6IP6 ISL2 DGCR8 FAM78A H2BC3 GAD1 AUP1 GPC5 THAP5 CYP26B1 AMPD3 BRSK2 DUSP4 CFAP90 KCNJ2 KIAA1217 TCP11 THEM6 WNT2B SMOC2 OR6F1 NKX2-5 KCNH7 ICOSLG PRDM8 UBE2S ENOSF1 PTN ZFPM2 CCDC73 ZBTB9 PTPRC PCBP3 KCNG2 B3GALT6 DLGAP1 NCAN PTGER4 SULT1B1 RAB12 ZSCAN22 CRAMP1 SNX32 ZNF570 TMPRSS9 GSC2 ZNF302 CTDP1 LIMD1 JAKMIP1 CYP46A1 HLA-B ARPP21 ZNF518B MAP4K3 CCDC178 TAS2R3 TMEM14B SHOX2 FAT4 ZNF544 CABLES2 CYP1A2 CHMP4B UBE2E3 PXT1 STPG2 CDKL2 EPPK1 ATAD2B GOLGA4 AIFM3 TBC1D22A SESN3 UBE2D2 PDE3A BOD1 CHRM2 ADARB2 URB1 SATB1 USP25 SLC6A8 ZNF454 P2RX6 PEX7 SLC43A2 CR1L RAB3GAP2 KIF7 EPB41L2 BMERB1 TPK1 ALG11 GBX1 RAB3B PPM1F SIPA1L3 SLC25A40 ZFYVE28 FBXW2 TJP1 KCNJ3 SPAG6 CPED1 TMC2 FCHSD2 MYEOV DYRK1B EYA2 FTCD ARL6IP1 OR2L13 GCM2 NRDC CPLX1 ZNF529 HORMAD1 RHOBTB1 DSC3 MAPK1 DLX1 PRDM1 STK3 CGAS BAGE5 SLC35D4 MRGPRD ALG10 ZFP41 PTDSS1 HINT1 SLC17A9 WASF3 ATG4B PCDH15 TBATA DUSP6 ATAD3B ACBD6 WSB1 NECTIN1 PLA2G4A CNR1 GNG7 ZNF283 IQUB SGCD PACRG PPP4R1 GPX4 SPRY3 SETD4 PIGP BTNL8 GLYAT ATP4A FAM8A1 MLXIPL CSRNP3
